Paper: PMC9113476
Gene lists read by software from the paper's tables and supplementary files (Rummagene). Names were converted to human gene symbols, whatever the organism studied; row order is not kept.

Column: jiab130_suppl_supplementary_tables.xlsx-Sheet1-CMTB_Gene
Caption: these modules and were instead associated with cytotoxic/natural killer (NK) cell and chemokine processes (**Supplementary Table 1**)  Click here for additional data file
Genes (14): CCR5 GBP2 GPR141 IL27 KLRG1 MS4A4A MS4A6A PLAC8 SH2D1B SLAMF8 TGM2 TMEM51 TPPP3 VCAN
